Paper: PMC12304225
Gene lists read by software from the paper's tables and supplementary files (Rummagene). Names were converted to human gene symbols, whatever the organism studied; row order is not kept.

Column: 41467_2025_61830_MOESM3_ESM.xlsx-EPI_Ulix_vs_DMSO_DEGs-Unnamed_0; 41467_2025_61830_MOESM3_ESM.xlsx-EPI_Ulix_vs_DMSO_DEGs-gene_id; 41467_2025_61830_MOESM3_ESM.xlsx-EPI_Ulix_vs_DMSO_DEGs-gene_symbol
Genes (674): LIPH, TAGLN2, CCNY, RGPD3, NPIPB15, CHD6, EIF1AY, RAB25, TRIM65, RGPD1, ANXA2, PPP4R3A, LAMA2, HAUS7, GPNMB, MBNL1, GAMT, SLC7A2, UBALD1, ODC1, ABHD15, ACKR3, ITPRIP, ABHD3, ITK, CYGB, ZNF775, IGFBP6, USP32, ZNF486, PMEPA1, CDK2AP1, TFPT, INCA1, REX1BD, DHRS1, FGFR1, RADX, MICOS13, OLAH, MDM4, TCAIM, CCNE2, CELF2, CD80, TUBB6, PHLDA1, ZNF431, TMEM214, ANKRD11, MXRA7, GLIPR2, NUB1, VASH1, SPON2, MTAP, IL17RB, FMNL3, DCLK3, SLC19A2, LRP12, CA2, CNN3, CYP1B1, BAZ2B, APELA, PLB1, GALK1, FAM111B, TMSB10, GPR180, SELENOH, BLOC1S1, PLPP4, TXNDC9, EPB41L2, CIPC, SNRPD2, TRAPPC2L, CD58, KLHDC2, REPS1, SPG11, SREK1IP1, TET1, ACOT9, GSKIP, NPNT, NDUFB11, BLOC1S3, TUBA1A, DIAPH2, CLEC1A, HES4, UCHL3, SLC7A4, HOMER2, RAD23A, SRA1, REEP1, OXT, SCAND1, UXT, PAPPA, MAP3K6, SYNGR4, GPR171, PLEKHG1, PHF14, ZNF750, N4BP2L2, GINS2, RRM2, ELOB, PPP1R3G, PPIC, CPXM1, B3GNT9, BMAL2, S100A11, ST3GAL6, NEB, CCDC18, PRAP1, SRRT, POLR1H, B2M, CCDC180, NUCB2, GCH1, SLAIN1, ARHGAP18, BRS3, NMU, GLUL, RFX5, DEPDC4, PALM2AKAP2, PGAP4, RPP40, CLASP1, RRS1, FAM171A1, LDB2, TOP1MT, PEG3, ISOC1, SCD, CIDEC, SLC5A5, TNRC18, DMRTB1, FNBP4, APP, ABRACL, PTGR2, CMTM6, ENPP4, CASP6, HEG1, INO80D, RRBP1, THY1, CHODL, PSAP, DNASE1, ATP5ME, TRMT1, ABCC4, KIF12, SARAF, MTMR10, SOCS4, DNAJC19, PHPT1, DHRS13, CCL28, EMP3, SLC25A40, EFNA4, VILL, C1orf216, HLA-G, UAP1L1, ANXA3, NT5DC3, ABHD12B, CELSR1, CYP7B1, LIM2, PREPL, GOLGA8B, UBE2O, LRRC31, METTL25B, ZNF233, ZNF66, WNT10B, EFNB2, SLC45A4, MOBP, TINCR, CD47, COX7B, SIGMAR1, DCUN1D2, TMSB4X, FAM53B, ADAMTS4, PROSER2, ASH1L, MGAT5, ARHGEF10, ANK2, PPP4R3C, NEMF, ADAMTSL5, CYP27C1, NAA10, CDH1, PNKD, ANKAR, BIK, UTY, KHDC1, LMO1, SENP8, OXCT1, MCF2L2, SFMBT1, ZFP57, AGAP6, ZNF112, ETV5, CXCR4, UPP1, GATA3, MUC4, EIF2AK2, SLC27A2, KCTD1, TUBA1B, MME, PTPRD, SLC41A1, REXO2, VCX, ESCO1, PHACTR1, SLC7A7, GNAL, ADI1, ZNF644, PTPMT1, TMEM74, RTL1, CACNA1E, LYPD6B, ZNF454, FCGR2B, VARS1, NUDT1, ANKRD18A, PLPPR2, PRRC2B, MSLN, ZSCAN16, USP9Y, BRD3, TMCO6, GNG4, ESRRB, DOCK6, VCX3A, PLS3, DHX29, SCART1, HACD4, RASSF2, CFD, ZFAND4, GRTP1, LDHD, ACIN1, YTHDC1, OCA2, GFM1, HAVCR1, COMT, ARMC7, CPAP, RBFOX2, NID1, HAS2, UBTD1, CTSV, ADTRP, FCHSD2, RBIS, THAP7, ZNF345, NOM1, MDN1, BOD1L1, PPDPF, SLC5A9, ENPP2, SOAT1, MTMR8, DRAXIN, TOP1, OAT, MICB, MORC3, PRPF19, RPP14, FICD, ANKRD12, SPRYD7, AP2S1, L1TD1, MAP3K20, SDHAF2, VSIG10, EDF1, FKBP8, CACNA2D2, BTG3, NDUFA1, ZFY, RASL10A, C19orf81, PDAP1, MED19, GNAZ, SLC25A19, OSGIN1, PTMS, HPX, HCFC1, CECR2, ATOX1, SCN1A, RNF44, PDIA3, NFKB1, GRK5, NHERF1, PRKN, GNB5, CCNH, ABLIM1, ZNF77, R3HDM4, NSD1, TMEM138, RHOU, ETV1, ARL4D, AFAP1L1, CASP7, WIPF3, SPCS3, ZNF81, EEF2, LRRC23, ACOT4, TFDP1, CYP51A1, HMGN5, RNF212, MACF1, UPF3B, CKAP4, PPM1E, TMEM191B, PIPOX, SPINT2, EHMT1, NKX1-2, GOLGB1, ITGA5, SELENOT, VCX2, KANK3, SLC33A2, XRN1, IKZF3, MASTL, ACOT2, CHD2, EME2, P4HTM, BTK, CAMTA2, PGAM5, HCN1, TSPY2, APOE, NPY1R, PRKAR1A, COL13A1, ANOS1, MAD2L1BP, S100A13, LRRC49, ZNF593OS, NACC2, NUFIP2, DEF6, CBX1, ZNF30, UBL5, TRIML2, ZNF416, ACAP2, SHTN1, NNAT, CYTH3, MON2, POLR2J3, PDE1C, MYO15A, HSBP1L1, INSM1, KDM5D, CEP126, GJB4, SLC12A3, LAMC3, CSRP2, CASP8AP2, SFXN4, SOWAHD, ROMO1, ATP1B1, DEGS1, LPIN1, ATF6, APOA2, CCNT1, SYNGR2, TMEM47, MMP14, TP53I13, EPPK1, TSPAN3, DNAJB11, RHOXF2B, HECA, DNPH1, TEX15, UTF1, VCY1B, C4orf46, ZNF280A, SIDT2, SLC19A3, RBM19, VRK3, ALX1, GPRC5A, RMDN2, ZNF32, ZNRD2, CDC42BPA, PNISR, ABHD14A, ZMYND8, TEX13D, NDUFV3, ATP1B3, HGS, NSG1, S100A16, DUSP14, RNF125, RASL11A, NDFIP2, TTF2, SLC36A4, CADM1, ZNF292, LGALS3, C12orf57, FLCN, ENAH, TFPI, SHQ1, HTATSF1, PGF, KLF5, CHRM5, ETV4, EPC1, PERP, SLC66A3, TSLIG1, ETAA1, MEST, DLX3, PXDC1, MAN1C1, MARCKS, BTBD7, NDUFB7, SETSIP, RCBTB1, DUSP3, ETS1, UBE3C, GNA13, NDUFS5, RAB20, EPHX3, KRIT1, NHS, UST, TNFSF4, THBS4, SLC29A2, MOV10, LTBP3, B3GNT4, TMEM245, CDK11A, RBM26, HSPA5, ZNF546, PEA15, COL6A1, TTLL11, MTHFD1L, ANXA11, ARRDC3, SH3BGRL, SLC36A1, CLPB, TNRC6B, AKAP3, SLC2A4, ENDOD1, TIPIN, PDPN, DIO2, CLIP1, COQ10B, PRRX2, PLEKHA5, SDF2L1, FITM2, BDP1, MVD, SLX9, TNRC6C, SLC7A5, GOLGA8A, RAB30, ABCF1, GSTP1, GIGYF1, JPH1, RBM34, NOPCHAP1, PM20D2, NAB1, CDK2, LRRC75B, SLC35D1, TERF1, AMACR, PRUNE2, CYB5D2, MYL11, KLF2, FSBP, BZW2, PLPP1, CNOT8, RCBTB2, ARL10, SURF2, GALNT12, TMCO4, DIMT1, CXCL14, APOC1, NAPB, MACROH2A1, GRHL1, EEF1D, GALNT11, IL10RA, TMEM54, POLN, PRRC2A, ATP2B2, RNASEH2C, SEPTIN6, SYN2, DUSP1, TMEM158, NBPF20, PTPRZ1, DERA, NAIP, IFITM2, OSTF1, OAZ2, PRKRIP1, CENPX, BACE2, MPHOSPH8, EPN1, MFSD11, NBPF10, M1AP, CRYBG3, SCGB3A2, TNRC6A, SERPINF1, C1orf159, LIFR, ZNF483, MGST1, DNMT3L, FAM8A1, LNPEP, CLEC7A, DNAJB5, ZNF593, SAMD12, H2BC6, PHKA2, HSD17B11, EFNA1, KRT18, DUSP8, SPOUT1, PIAS1, RHOA, AKAP9, E2F8, PDIA4, ZRANB2, ALKBH7, SLC39A14, SYNGR3, TMEM17, PIN4, ESF1, ATP5F1E, CCM2, BTBD10, RNF13, EDC3, CNMD, KIF9, MAPKAP1, C9orf40, RPL13, JKAMP, ACSS2, DDX3Y, GLI2, GPX8, PGM3, SAT1, D2HGDH, TMOD1, CHMP4C, BACE1, LY75, PPFIA1

Column: 41467_2025_61830_MOESM3_ESM.xlsx-PrE_Ulix_vs_DMSO_DEGs-Unnamed_0; 41467_2025_61830_MOESM3_ESM.xlsx-PrE_Ulix_vs_DMSO_DEGs-gene_id; 41467_2025_61830_MOESM3_ESM.xlsx-PrE_Ulix_vs_DMSO_DEGs-gene_symbol
Genes (359): LRRC49, EDNRB, SOAT2, PPT2, CTSB, HLA-DRB1, TRERF1, HLX, DUSP7, PARP9, SLC1A3, PTPRK, S100A14, CCNA1, KATNA1, UGCG, ZRSR2, SLCO4C1, PPFIA2, SLC2A9, ZNF525, ARHGEF3, IGSF3, MANEAL, ARL6, PPP1R14A, TJP2, DZIP1, DPYSL2, GSTP1, TPM2, CFAP20, DEFA6, RIPOR2, SNX14, LCP1, NOTCH3, EGR2, GDA, H2BC12, THRB, GKAP1, LONRF3, SLC7A11, DUSP6, PIK3R6, OLFML3, ACSF2, ACVR2B, GFI1, PER2, RBMX2, PDLIM1, KLF6, TMEM191B, SOCS4, VCX, NCOA7, LRRC8B, RAPGEF5, PI15, MORN2, EIF2B5, RRP7A, TOM1L1, ZNF77, GREM2, NLGN4X, DUSP4, SLC34A2, LHFPL3, SLC3A1, HOPX, MEIOC, SLC12A3, BMP1, LPXN, KIF26B, GREB1L, BIK, CCPG1, PERP, NANOG, RADIL, EPHA4, MINAR1, SEMA3D, CD24, HEY2, ZNF530, PRSS8, ERMAP, ADGRL2, FGF9, CYBRD1, MRM1, ERICH3, PRSS3, STX11, FGFR1, SUGCT, RAD52, RARG, PHLDA1, PRF1, MS4A1, PTGR2, LDOC1, LONP1, CCDC136, U2AF1, SRGAP2C, MAGEB2, MOB1B, ABCA12, SMARCA1, OTX2, CD99L2, SCN2A, FGB, STXBP5L, TTPAL, EGFL6, TSPYL1, JCAD, MT1G, ADAMTSL3, BTNL8, ADA, CCDC87, HORMAD2, NLRX1, ZDHHC11, FUCA1, LOXL3, AQP3, LTBP1, RAB3C, ZNF605, ZFY, GJB4, PMAIP1, BLTP3A, KLK13, PID1, LGALS2, FAM120B, ZNF576, ATN1, FLNB, TXNDC5, PIN4, ZNF462, TNNT1, CHAC1, LRRC1, TRAF5, CEACAM6, ERVW-1, ATP9A, PDGFRL, ZSCAN10, ZNF791, MGAT5, IL6ST, SLC2A3, CCDC8, DDX3Y, REDIC1, MBOAT2, TNFRSF12A, FBXO11, LIPH, STYK1, DTX3L, ACTRT3, PRRC2A, TCERG1L, ANKRD18B, PIEZO2, FXYD4, TPD52, IL17RD, SEC31B, PGAM4, GAL, VTN, MET, CENPVL3, SLC39A5, TRABD2B, EIF1AY, UPF3B, GRHL3, HBE1, SLC2A2, PTMS, PPM1J, TK2, CDHR1, AKAP3, REEP1, NRIP2, HAVCR1, MAST2, ZFP36L1, RASGRF2, PGPEP1, CDH3, ABCC4, MS4A15, SLC2A1, MALT1, GRIK1, NRGN, OCIAD2, WWC3, LNX1, EIF2AK2, C12orf76, ANAPC1, NT5E, GAD1, SHF, RALGPS1, ALDOC, FMR1NB, SH3KBP1, SREBF1, VCX3A, LPAR1, HPGD, NAV1, POTEE, PAQR4, GRAMD2B, SBNO2, PVR, TFDP3, SLC66A3, FRAS1, NUDT4B, DGKK, HOXA1, PIK3R5, RGS16, PDCL2, MRGPRX1, TMEM123, ANKRD1, HSPA12A, NPTX1, PWWP2A, NPNT, UTY, DST, DEFB1, FAM110B, MAP7D2, RGS5, CLEC4E, TIMELESS, NBPF8, TCEAL8, SPRY4, TRIML2, SAMD5, ABRACL, TAF7, FAM111B, FGG, PLEKHH1, CLIC6, DNMT3L, IFITM1, PLOD2, EMC10, LAMA5, ETV5, ENPP1, PDIK1L, MAOA, USP9Y, PRR15, C12orf56, SLC35D4, ZFP69, MIPOL1, FAM151A, REELD1, RGPD8, CRYBG2, GABRQ, VCX3B, PEG3, ANPEP, DUSP5, SEPTIN8, USP16, JAG2, ZNF112, ITLN2, GPT2, MAN2C1, ABCB8, QRFPR, NANOGP8, INSR, MYO5B, STK10, POLR2J3, DNAI7, HOXC6, BMP2, NIPAL3, EPHA7, TRIM38, ZNF26, MAP7, MAGED1, PRAP1, SLC16A2, AK8, COX17, SEMA6D, ERCC4, KDM5D, SP140L, TBL1Y, VCY1B, COL26A1, CHRNA10, KAZALD1, PARP14, ZSCAN18, SLC1A4, MYO6, PRTG, FAM110A, ARHGDIB, GLUD1, RIPK1, DGKB, ID2, PYGB, SPRED1, OXCT1, VCX2, SMARCD1, UMAD1, CDCA7L, RTP3, PIK3CD, CACNB2, VCF2, ZC2HC1A, STT3B, HRAS, ACO1

Column: 41467_2025_61830_MOESM3_ESM.xlsx-TE_Ulix_vs_DMSO_DEGs-Unnamed_0; 41467_2025_61830_MOESM3_ESM.xlsx-TE_Ulix_vs_DMSO_DEGs-gene_id; 41467_2025_61830_MOESM3_ESM.xlsx-TE_Ulix_vs_DMSO_DEGs-gene_symbol
Genes (77): PRAME, PKD1, KCNAB1, FAM151A, ANK1, SLC44A3, COL4A1, MFSD6, SERPINE1, HLA-DMA, CCIN, UTY, NANOG, RADX, ETS1, VLDLR, ZNF837, PPP1R14D, RIC3, APOC3, ZNF547, MAPK8IP2, EHHADH, SYCP3, EIF1AY, ART5, KCTD14, PRSS12, MLLT11, PRDM14, FEZ1, TMSB4Y, STAT6, ARPIN, SLFN12, ANO9, PRELID2, FBXL2, CBS, KRT16, PTPN20, ERVFRD-1, HLA-DRB1, KDM5D, ZNF585B, KIT, CLEC7A, PLLP, TRIM38, DNAJB5, USP9Y, CAV1, RAB37, TSC22D1, PXYLP1, ENTPD5, ZFY, IFT70A, DPPA5, OXGR1, VCY1B, CALB1, WTIP, CREB3L3, ARMCX1, CYP1B1, CCDC152, IFI6, MT1G, DDX3Y, SIDT2, ZNF285, H2BC21, KLF12, BMP6, DPYSL3, SPIN3
